Paper: PMC11606428
Gene lists read by software from the paper's tables and supplementary files (Rummagene). Names were converted to human gene symbols, whatever the organism studied; row order is not kept.

Column: PBI-22-3262-s002.xls-Table_S22-Unnamed_1
Genes (6): BAG6 C6orf47 CLIC1 GPANK1 MSH5 PRB3
